Paper: PMC10986023
Source: Rummagene, which extracts columns of genes from supplementary tables. Genes are given as human symbols even where the study used another organism, and not in the table's order.

Column: 12951_2024_2429_MOESM1_ESM.docx-0-Gene_Abbreviation
Genes (15): CCL2, CCL3L1, CCN2, CXCL10, CXCL8, EGF, IL10, IL13, IL4, IL5, IL6, TGFB1, TGFB2, TNF, VEGFA

Column: 12951_2024_2429_MOESM1_ESM.docx-1-Gene_Abbreviation
Genes (85): ABL1, ACTA2, ACTG1, AGT, AKT1, B2M, BCL2, CAV1, CCL11, CCL2, CCL3L1, CCN2, CCR2, CCR7, CEBPB, COL1A2, COL3A1, CREBBP, CXCR4, DCN, EDN1, EGF, ENG, FASLG, GAPDH, GREM1, HGF, HPRT1, IFNG, IL10, IL13, IL13RA2, IL1A, IL1B, IL4, IL5, ILK, INHBE, ITGA1, ITGA2, ITGAV, ITGB1, ITGB3, ITGB5, ITGB6, ITGB8, JUN, LOX, MMP1, MMP13, MMP14, MMP2, MMP3, MMP8, MMP9, MYC, NFKB1, PDGFA, PLAT, PLAU, PLG, RPL13A, SERPINA1, SERPINE1, SERPINH1, SMAD2, SMAD3, SMAD4, SMAD6, SMAD7, SNAI1, SP1, STAT1, TGFB1, TGFB2, TGFB3, TGIF1, THBS1, THBS2, TIMP1, TIMP2, TIMP3, TIMP4, TNF, VEGFA
